Paper: PMC9312950
Gene lists read by software from the paper's tables and supplementary files (Rummagene). Names were converted to human gene symbols, whatever the organism studied; row order is not kept.

Column: biomedicines-10-01600.nxml--Interleukin
Caption: in cancer. It is also involved in the mechanism of resistance to chemotherapy [61,62] (**Table 2**)  The role of polymorphism in interleukins in the development of GCIL-1BIL-2IL-4IL-10IL-17AIL-17F
Genes (5): IL10 IL17A IL17F IL2 IL4
